Paper: PMC10959178
Source: Rummagene, which extracts columns of genes from supplementary tables. Genes are given as human symbols even where the study used another organism, and not in the table's order.

Column: JEM_20230941_TableS2.xlsx-Supp_Table_2-DLBCL_case
Genes (88): ACTB ARID1A BCL10 BCL11A BCL2 BCL2A1 BCL7A BRAF BTG1 BTG2 CARD10 CARD11 CCL4L2 CD58 CD79B CD83 CDC50A CIITA CREBBP DAZAP1 DDX3X DTX1 DUSP2 EDRF1 EPB41 FAS FBXO11 FOXC1 GNA13 GRHPR H1-2 H1-5 H2BC12 HLA-A HLA-B HLA-C ICAM1 IGLL5 IL16 IRF4 IRF8 ITPKB KLHL14 KMT2D LBP LTB MAP2K1 MEF2B MYD88 NFKBIA NFKBIE NOTCH1 NOTCH2 OSBPL10 P2RY8 PABPC1 PARP1 PDE4DIP PIM1 PLCG2 POU2F2 PRDM1 PRRC2C RFTN1 RIGI SEC24C SETD1B SGK1 SIN3A SLC1A5 SOCS1 SPEN STAT3 TBL1XR1 TET2 TIRAP TLR2 TMSB4X TNFAIP3 TNRC18 TOX TP53 TRAF1 TRAF3 VCAM1 XBP1 ZC3H12A ZC3H12D
